Gene lists read by software from the paper's tables and supplementary files (Rummagene). Names were converted to human gene symbols, whatever the organism studied; row order is not kept.

Genes (1264): AARS1, ABCC3, ABCC5, ABCD3, ABCG1, ABL2, ABTB2, ACADSB, ACE2, ACKR4, ACOT2, ACP2, ACSL5, ACTB, ACTN1, ADAM8, ADAMTS1, ADAMTS6, ADAR, ADGRA3, ADGRE5, ADGRF4, ADIRF, ADM2, ADRB2, AEN, AGFG2, AGR2, AHNAK, AHR, AJUBA, AKIRIN2, AKR1A1, AKR1B10, AKR1C2, AKR7A2, ALAD, ALAS1, ALDH1A1, ALDH3A1, ALDH3A2, ALDH4A1, ALDH7A1, ALG2, ALPG, ALPK1, ALPP, AMIGO2, AMOT, AMOTL2, ANK1, ANKIB1, ANKLE2, ANKRD11, ANKRD33B, ANLN, ANTXR2, ANXA3, ANXA9, AOC1, APCDD1, APMAP, APOBEC3A, APOL1, APOL2, APOL3, APOL4, APOL6, ARAP2, ARB2A, AREG, ARFRP1, ARHGAP19, ARHGAP25, ARHGDIB, ARHGEF2, ARK2C, ARTN, ASAP2, ASF1B, ASNS, ASPM, ASS1, ATF3, ATF4, ATP1A1, ATP1B3, ATP5F1A, ATP5MC1, ATP5MC2, ATP5MC3, ATP5PB, ATP6V1B1, ATRN, ATXN2L, AVPI1, B2M, B4GALT1, BACH1, BAK1, BARX2, BATF2, BAZ1A, BBC3, BCAM, BCAR1, BCAR3, BCL2L1, BCL2L14, BCL3, BCR, BDH1, BHLHE40, BICDL1, BIRC3, BIRC5, BLTP3A, BLZF1, BMAL2, BMP2, BMP3, BMP7, BNC1, BNIP3, BNIPL, BRAT1, BRCA1, BRD3OS, BRI3BP, BST2, BTC, BTN3A1, BTN3A2, BTN3A3, BUB1B, C14orf132, C1R, C1RL, C1S, C1orf116, C1orf74, C2, C3, CAB39, CACNB1, CACNG4, CAMK2A, CAPRIN2, CARD11, CARS1, CASP1, CASP10, CASP4, CASP7, CASP8, CAT, CBLC, CBLN3, CBX4, CBX5, CCDC71L, CCDC80, CCDC85B, CCDC9, CCL17, CCL2, CCL22, CCL5, CCN1, CCN2, CCNA1, CCNA2, CCNB2, CCND1, CCND2, CCNF, CCNL1, CD274, CD40, CD47, CD55, CD68, CD74, CD82, CD9, CDC20, CDC42EP1, CDC42EP2, CDCA3, CDCA7, CDCP1, CDH13, CDH3, CDKN1A, CDKN2C, CDT1, CEACAM1, CEACAM19, CEACAM6, CEBPB, CEBPD, CEBPG, CENPF, CENPW, CERK, CERS4, CERS6, CETN2, CFB, CFH, CFLAR, CHAC1, CHD3, CHST11, CIITA, CIMAP1B, CIT, CITED4, CKAP4, CKB, CLCF1, CLDN1, CLDN8, CLIC4, CLIC5, CLIP4, CLSTN3, CLTRN, CLU, CMPK2, CMTM3, CMTR1, CNDP2, CNTN1, COL17A1, COX6B1, COX7B, COX7C, COXFA4L3, CRABP2, CROT, CSAG3, CSF1, CSRNP1, CSRNP2, CTH, CTSC, CTSH, CTSS, CXCL1, CXCL10, CXCL11, CXCL16, CXCL8, CXCL9, CYLD, CYP24A1, CYP26B1, CYP27B1, CYP2J2, CYP4B1, CYREN, CYSRT1, DAPP1, DBI, DCP1A, DDIT3, DDIT4, DDX21, DDX60, DDX60L, DENND1A, DESI1, DHCR24, DHFR, DHRS2, DHX58, DKK1, DLGAP5, DNAJB9, DNAJC1, DOCK5, DOCK8, DRAM1, DRAP1, DSC3, DSG1, DSG4, DTX2, DTX3L, DUOX2, DUSP4, DUSP5, DUSP6, DUSP7, DYNC2I2, E2F2, E2F8, EBF4, ECE1, ECH1, ECM2, EDIL3, EDN1, EEF2K, EEIG2, EFEMP1, EFHC1, EFL1, EGR1, EGR2, EHD4, EIF2AK2, EIF2S2, EIF3L, EIF4B, EIF4EBP1, EIF5A2, ELAPOR1, ELOVL7, EMP2, ENC1, EPHA2, EPHA4, EPHB2, EPHB6, EPHX2, EPN3, EPS8L1, EPSTI1, ERAP1, ERAP2, EREG, ERMP1, ERN1, ERRFI1, ETS1, ETS2, ETV4, ETV5, ETV6, ETV7, EXOC3L1, EXOC3L4, F3, FAABTP, FAM107B, FAM111B, FAM168B, FAM241A, FAM78B, FAS, FBLN1, FBXO39, FBXO6, FDPS, FEN1, FERMT1, FGD2, FGD6, FGF2, FGFR2, FGFR3, FLG, FLNB, FMNL2, FOSL1, FOXE1, FOXN1, FOXN2, FOXN3, FOXO6, FRMD3, FRMD4B, FSCN1, FST, FSTL3, FTL, FYB1, GABARAPL1, GABPB1, GADD45A, GALNT7, GARS1, GATA6, GBP1, GBP2, GBP3, GBP4, GBP5, GBP6, GBP7, GCA, GCH1, GFPT1, GIMAP2, GINS2, GJB2, GJB3, GJB4, GJB5, GLB1L2, GLIPR2, GLUL, GM2A, GNA15, GNB4, GOLM1, GPD1L, GPD2, GPNMB, GPR15LG, GPRC5B, GPSM2, GPT2, GRAMD2B, GRAMD4, GRB10, GRINA, GRPEL2, GSAP, GSDMB, GSDMC, GSN, GTPBP1, GTPBP2, GTSE1, GUK1, H1-0, H1-10, H2AC6, H2AZ1, H2AZ2, H3-3A, HACD3, HADH, HAPLN3, HAS2, HAS3, HBEGF, HDAC1, HDAC9, HELZ2, HEPHL1, HERC5, HERC6, HIVEP1, HIVEP2, HK2, HLA-A, HLA-B, HLA-C, HLA-DMA, HLA-DMB, HLA-DOB, HLA-DPA1, HLA-DPB1, HLA-DQA1, HLA-DQA2, HLA-DQB1, HLA-DRA, HLA-DRB1, HLA-DRB5, HLA-E, HLA-F, HMGA2, HMGB1, HMGN2, HOMER1, HOXC13, HPGD, HS3ST1, HSD11B2, HSH2D, HSPA1A, HSPA5, HSPA8, HSPB1, HSPE1, HYOU1, ICAM1, ID2, ID3, IDH1, IDO1, IER2, IER3, IFI16, IFI27, IFI30, IFI35, IFI44, IFI44L, IFI6, IFIH1, IFIT1, IFIT2, IFIT3, IFIT5, IFITM1, IFITM2, IFITM3, IFNGR1, IFNGR2, IFRD1, IGF2BP2, IGFBP3, IGFN1, IGSF9, IKBKE, IL11, IL15RA, IL17RE, IL18BP, IL1A, IL1B, IL1RN, IL20RB, IL32, IL33R, IL4I1, IL4R, IL6, IL6ST, IL7R, INA, INCENP, INHBA, INHBE, INPP1, IRAK2, IRF1, IRF2, IRF6, IRF7, IRF9, IRS1, ISG15, ISG20, ISYNA1, ITGA3, ITGA5, ITGB7, ITPK1, ITPKC, ITPRIP, IVL, JAK2, JDP2, JRK, JUN, JUNB, KCND3, KCTD11, KCTD14, KCTD15, KCTD3, KDM7A, KIAA0040, KIF11, KIF20A, KIF21B, KIFC3, KLF3, KLF4, KLF6, KLF7, KLHDC3, KLHDC7B, KLHL13, KLHL5, KLK10, KLK5, KLK7, KNTC1, KPNA2, KPNA4, KRT1, KRT10, KRT13, KRT15, KRT16, KRT17, KRT18, KRT23, KRT3, KRT4, KRT5, KRT6A, KRT6B, KRT77, KRT81, KYNU, LACC1, LACTB, LAMA3, LAMB3, LAMC2, LAMP3, LAP3, LAPTM4B, LARP1, LBH, LCN2, LDHB, LGALS3BP, LGALS9, LGMN, LGR4, LIF, LIG1, LIMA1, LIPH, LMNB1, LMNB2, LMO2, LMO7, LRRC59, LRRC61, LRRC8A, LRRFIP1, LRRN2, LSR, LTA4H, LUZP2, LY6E, LYN, LYPD3, LYPD5, MAFB, MAFF, MAFK, MAL, MAP2, MAP2K6, MAP4K4, MAPKAP1, MAPRE2, MARCKSL1, MARS1, MATN2, MCL1, MCM10, MCM2, MCM3, MCM4, MCM5, MCM6, MCM7, MCUB, MDFI, MDH1, MEGF8, MEGF9, MEP1B, MET, MFHAS1, MFSD12, MGST3, MICAL1, MICAL2, MICALL1, MIDN, MINDY2, MKI67, MLEC, MLKL, MMP12, MMP25, MMP9, MOB3C, MOV10, MPP2, MPP7, MPPED2, MSC, MSH2, MSRB1, MT-CYB, MT1E, MT1X, MTHFD1L, MTHFD2, MTUS2, MUC1, MUC4, MX1, MX2, MXD1, MYBL2, MYC, MYCL, MYD88, MYEOV, MYLK, MYO1B, MYO1E, MYO1G, N4BP1, N4BP3, NABP1, NAGS, NAMPT, NANOS1, NAV2, NAV3, NBN, NCAPD2, NCAPD3, NCAPG2, NCAPH, NCF2, NCOA7, NDRG4, NDUFA2, NDUFB4, NDUFS5, NECTIN2, NEDD4, NEDD4L, NEDD9, NEK7, NEURL3, NFAT5, NFE2L2, NFE2L3, NFKB1, NFKB2, NFKBIA, NFKBIE, NHS, NINJ1, NIPAL4, NKX3-1, NLRC5, NLRP1, NMI, NMU, NOCT, NOD1, NOTCH3, NPC2, NR1D1, NR4A1, NRG1, NRG2, NRIP1, NRP1, NRP2, NT5C2, NT5C3A, NT5DC2, NT5E, NUAK2, NUB1, NUBPL, NUDCD1, NUPR1, NUSAP1, OAS1, OAS2, OAS3, OASL, OGFR, OLFML2A, OLR1, OPTN, ORC1, OSBP2, OSMR, OST4, OTUD4, PALM2AKAP2, PALMD, PAPPA, PAQR7, PARP1, PARP10, PARP12, PARP14, PARP3, PARP8, PARP9, PATL1, PBK, PBXIP1, PCDH1, PCGF5, PCK2, PCLAF, PCNA, PCSK5, PCSK9, PCYOX1, PDCD1LG2, PDCD4, PDP1, PDZD2, PEBP1, PEG10, PFDN5, PGLYRP4, PHC2, PHF11, PHLDA1, PHLDA2, PHLDB2, PI3, PIEZO1, PIK3AP1, PIK3R2, PIK3R3, PIMREG, PIP5K1A, PIR, PISD, PITPNM3, PKP2, PLA2G2A, PLAAT2, PLAAT4, PLAU, PLAUR, PLD1, PLEC, PLEK2, PLEKHA4, PLEKHG3, PLK2, PLK3, PLSCR1, PLSCR4, PMAIP1, PMEPA1, PML, PNPT1, POGK, POLA1, POLD1, POLR3C, PPFIBP2, PPIA, PPM1L, PPP1R15A, PPP1R15B, PPP1R18, PPP2R5B, PPT1, PRC1, PRDM1, PRDM8, PRDX1, PRIM1, PRKD2, PRMT2IP, PRNP, PROSER2, PRR11, PRR15L, PSAT1, PSEN2, PSMB10, PSMB8, PSMB9, PSME1, PSME2, PSTPIP2, PTGS2, PTK6, PTP4A1, PTPN12, PTPRE, PTPRK, PTTG1, PVR, PXK, PXMP4, PYCR1, QARS1, QKI, RAB11FIP1, RAB26, RAB8B, RALA, RALGDS, RALGPS2, RANGAP1, RAP2B, RAPGEF3, RAPGEFL1, RAPH1, RASGRP3, RBBP7, RBBP8NL, RBCK1, RBL2, RCN2, RDH10, RELA, RELB, RELT, RFC4, RGS20, RGS3, RHBDF2, RHOBTB3, RHOC, RICTOR, RIGI, RIMKLB, RIPK2, RND3, RNF114, RNF149, RNF19B, RNF213, RNF217, RNF24, RNF43, RNPEP, ROBO1, RPA1, RPA3, RPL21, RPL22, RPL23, RPL23A, RPL24, RPL38, RPL5, RPL6, RPL7, RPL7A, RPS11, RPS16, RPS17, RPS24, RPS25, RPS27, RPS28, RPS6KA2, RRBP1, RRM1, RRM2, RSAD2, RTP4, RUBCN, RUNX1, S100A10, S100A4, S100A6, S100A8, S100A9, S100P, S1PR5, SAA1, SAA2, SACK1A, SAMD4A, SAMD9, SAMD9L, SAMHD1, SARS1, SAT1, SAV1, SBNO2, SC5D, SCARA3, SCD, SCEL, SCGB1A1, SCNN1A, SDC1, SDC4, SDR16C5, SECTM1, SEL1L3, SEMA5A, SEMA6D, SEMA7A, SEPTIN5, SERPINB1, SERPINB2, SERPINB7, SERPINB8, SERPINE1, SERPINE2, SERPING1, SESN2, SF3A3, SGPP2, SH3KBP1, SH3RF2, SH3TC2, SHFL, SHMT1, SHMT2, SHROOM3, SIDT1, SIPA1L1, SKIL, SKP2, SLAMF7, SLC12A2, SLC12A4, SLC12A6, SLC12A7, SLC15A3, SLC16A1, SLC16A3, SLC1A4, SLC1A5, SLC25A22, SLC25A28, SLC25A29, SLC25A3, SLC25A30, SLC25A5, SLC26A9, SLC2A3, SLC2A6, SLC35F6, SLC38A2, SLC38A5, SLC39A14, SLC39A8, SLC3A2, SLC41A2, SLC44A4, SLC6A14, SLC6A6, SLC6A9, SLC7A11, SLC7A5, SLC7A8, SLC8B1, SLC9A7, SLC9B2, SLFN5, SLPI, SLURP2, SMC2, SMCHD1, SMO, SMOX, SMTNL1, SNAI2, SNRPD2, SNRPD3, SOCS1, SOCS3, SOD2, SORCS2, SORL1, SOWAHC, SOX9, SP100, SP110, SP140L, SPAG5, SPARC, SPATS2L, SPC24, SPC25, SPHK1, SPRED1, SPRR1B, SPRY4, SPTBN1, SQOR, SSH1, STARD4, STARD5, STAT1, STAT2, STAT3, STAT5A, STC2, STING1, STK10, STK17A, STK39, STK40, STMN1, STOM, STOML1, STON1, STX11, SUOX, SYNGR3, SYT14, TAF4B, TAP1, TAP2, TAPBP, TAPBPL, TARS1, TBC1D1, TBCD, TCF19, TCF20, TCTN1, TDRD7, TEAD1, TECR, TENM4, TENT4B, TENT5A, TENT5B, TFE3, TFPI2, TFRC, TGFA, TGFB1, TGFBI, TGIF1, TGM1, TGM2, THBS1, THEMIS2, THOC3, THSD1, TICAM1, TIMM21, TINAGL1, TINCR, TJP2, TJP3, TK1, TKT, TLK2, TLNRD1, TLR2, TLR3, TM7SF3, TMC6, TMCC3, TMEM106A, TMEM106C, TMEM132A, TMEM140, TMEM154, TMEM171, TMEM200A, TMEM265, TMEM268, TMEM63C, TMSB10, TNFAIP2, TNFAIP3, TNFAIP8, TNFRSF10A, TNFRSF10B, TNFRSF12A, TNFRSF14, TNFSF14, TNIP1, TNRC18, TOP1, TOP2A, TOP2B, TP53I11, TP53INP1, TP63, TP73, TPBG, TPD52L1, TPPP3, TPRG1L, TRAF1, TRAF3, TRAF4, TRAFD1, TRANK1, TRIB1, TRIB2, TRIB3, TRIM2, TRIM21, TRIM22, TRIM26, TRIM31, TRIM38, TRIM47, TRIM5, TRIM69, TRIM8, TRMT112, TRPA1, TRPV6, TSC22D2, TTC3, TUBA1B, TUBB, TXNIP, TXNRD1, TYMP, TYMS, UAP1, UBA52, UBA6, UBA7, UBAP1, UBD, UBE2C, UBE2L6, UBE2Z, UBE4B, UBR7, UCP2, UHMK1, UNC119B, UNC5B, UNC93B1, UPK3BL1, UPP1, UQCRH, USP15, USP18, USP25, USP43, VAV2, VEGFA, VEGFC, VWF, WARS1, WASHC4, WASL, WDHD1, WDR25, WDR45, WDR76, WFDC2, WNT4, WWC1, XAF1, XBP1, XDH, XPO6, XPOT, XRN1, YARS1, YEATS2, ZC3H12A, ZC3H12C, ZC3H7B, ZC3HAV1, ZCCHC2, ZFP36, ZFP36L1, ZFYVE26, ZMYND15, ZNF114, ZNF267, ZNF274, ZNF319, ZNF410, ZNF598, ZNF608, ZNF704, ZNFX1, ZPR1, ZSWIM4, ZWINT
Column: 41598_2023_50257_MOESM3_ESM.xlsx-NC_vs_TI-Unnamed_1
Caption: including 871 up-regulated genes and 393 down-regulated genes compared to NC (Fig. 6A and **Supplementary Materials-DEGs list**)  Supplementary Information 2

Genes (1241): A2ML1, ABAT, ABCB6, ABLIM1, ABTB1, ABTB2, ACE2, ACHE, ACKR3, ACOT11, ACOX1, ACOXL, ACP3, ACTB, ADAM19, ADAM8, ADAM9, ADAMTS14, ADAMTS15, ADAMTS2, ADAMTSL3, ADAMTSL4, ADAMTSL5, ADD3, ADGRA2, ADGRA3, ADGRE2, ADGRE5, ADGRF1, ADGRF4, ADIPOR1, ADK, ADM, ADORA2B, AFAP1L1, AFDN, AGR2, AHNAK, AHNAK2, AHR, AJAP1, AKAP12, ALDH1A3, ALDH2, ALDH3A2, ALDH3B2, ALOXE3, ALPG, ALPP, AMER1, AMIGO2, AMOT, AMPD3, ANGPTL4, ANKMY2, ANKRD22, ANLN, ANTXR1, ANTXR2, ANXA10, ANXA2, ANXA3, ANXA4, ANXA5, ANXA8, AOAH, APOBEC3A, APOBEC3B, APOL2, APOL3, APOL4, ARAP2, AREG, ARG2, ARHGAP11A, ARHGAP20, ARHGAP26, ARHGDIA, ARHGEF19, ARHGEF2, ARHGEF39, ARID3A, ARID3B, ARID5B, ARL14, ARL4C, ARMC5, ARNT2, ARPC1A, ARRDC3, ARTN, ASAP2, ASB9, ASPM, ATF3, ATF5, ATP10B, ATP13A2, ATP13A3, ATP1A1, ATP1B1, ATP2B4, ATP8A2, AURKA, AURKB, AXL, AZIN2, B4GALT4, BACH1, BAG1, BASP1, BBC3, BBOX1, BCL11A, BCL2A1, BCL2L14, BCORL1, BDKRB2, BEST1, BHLHE41, BICDL1, BID, BIRC3, BIRC5, BLM, BLNK, BMP2, BMP6, BMPER, BNIP3, BRIP1, BST2, BTG2, BTN3A3, BUB1, BUB1B, C11orf68, C18orf54, C1S, C1orf116, C1orf226, C1orf74, C21orf91, C2CD4A, C3, C3AR1, C4B, CACNA1I, CAD, CADM1, CALB2, CALM2, CALM3, CAMK2N1, CANT1, CAP1, CAPN14, CARD10, CARMIL1, CASK, CASP1, CASP10, CASP8, CAT, CAV1, CBL, CBLC, CBR3, CBX6, CCDC85B, CCL17, CCL2, CCL22, CCL3, CCL3L3, CCL4L2, CCL5, CCL8, CCNA2, CCNB1, CCNB2, CCNF, CD24, CD47, CD55, CD59, CD68, CD70, CD82, CDA, CDC20, CDC42BPG, CDC42EP2, CDC42EP3, CDCA2, CDCA3, CDCA5, CDCA8, CDCP1, CDH1, CDH4, CDK1, CDK5R1, CDKN2B, CDKN3, CDR2L, CEACAM1, CEACAM5, CEACAM6, CEMIP2, CENPA, CENPE, CENPF, CENPN, CENPO, CEP55, CERS6, CFAP20DC, CFB, CFH, CH25H, CHD9, CHI3L2, CHST2, CHTF18, CIITA, CIP2A, CIT, CKAP2L, CKB, CKS1B, CKS2, CLCA2, CLCF1, CLDN4, CLDN8, CLEC7A, CLK3, CLMN, CMIP, CMPK2, CMTR1, CNDP2, CNP, COL12A1, COL27A1, COL5A3, CORO1C, CPAP, CPNE2, CRABP2, CREB3L2, CRIP2, CRLF3, CROT, CRYBG1, CSF1, CSF2, CSGALNACT1, CSNK1E, CTDSPL, CTH, CTSC, CTSD, CTSL, CUEDC1, CX3CL1, CXCL10, CXCL11, CXXC5, CYB5R1, CYB5R3, CYGB, CYLD, CYP1A1, CYP1B1, CYP24A1, CYP26B1, CYP4B1, CYP4F11, CYSRT1, CYSTM1, DAB2IP, DACT1, DBF4, DBN1, DCBLD1, DCUN1D3, DDIAS, DDIT4, DENND2B, DENND2C, DEPDC1, DEPDC1B, DHCR24, DHRS2, DHRS3, DHRS9, DIAPH3, DISP2, DLGAP5, DLK2, DLX5, DNAJC15, DNMBP, DOCK5, DOP1A, DPYD, DPYSL2, DRAM1, DRAP1, DSC2, DSN1, DTD1, DTX3L, DUSP6, DVL1, DYNLRB1, ECE1, ECM1, ECM2, EDAR, EDARADD, EDIL3, EDNRA, EFHD2, EFNA1, EGFR, EGR1, EGR2, EHD4, EHF, ELFN2, ELK3, EML2, EMP1, EMP2, ENO2, EPB41L1, EPB41L2, EPB41L5, EPGN, EPHA2, EPHB3, EPHX2, EPN3, EPS8, EPS8L1, EPSTI1, ERCC1, ERCC6L, ESM1, ESPL1, ETS1, ETS2, ETV4, ETV7, EXOC3L1, EXOC3L4, EXOSC8, F2RL1, FA2H, FAABTP, FAM110C, FAM135A, FAM13B, FAM167A, FAM20C, FAM222A, FAM8A1, FAT2, FBLIM1, FBXL18, FBXO32, FCGR1A, FCHSD2, FERMT1, FEZ1, FGFBP1, FGFR3, FILIP1L, FKBP1A, FKBP4, FLG, FLNA, FLNB, FLOT1, FNBP4, FOS, FOSL1, FOSL2, FOXC1, FOXD1, FOXM1, FOXN1, FOXO1, FOXQ1, FRAS1, FRMD3, FRMD4B, FRRS1, FRS2, FSCN1, FSTL3, FUT3, FXYD5, FYB1, GABRP, GALNT12, GALNT3, GALNT5, GANC, GAREM1, GAS2L2, GAS2L3, GAS6, GAST, GBP1, GBP2, GBP4, GBP5, GCH1, GDA, GDF15, GDI1, GFPT2, GGH, GGT1, GJA1, GJB4, GLI1, GLIPR2, GMPR, GNAI1, GNB4, GNG4, GNPTAB, GOLM1, GOPC, GPAT3, GPATCH2L, GPD2, GPER1, GPR146, GPR153, GPRC5A, GPSM1, GPSM2, GPX2, GRAMD1C, GRAMD2B, GREB1L, GRHL2, GRHL3, GRIN3A, GRIP1, GRIP2, GSDME, GSN, GTSE1, GZMB, H2AC11, H2AC6, H2BC18, H2BC21, H2BC5, H2BC6, H3C10, H4C8, HACD4, HAP1, HAS2, HAS3, HCFC2, HEPHL1, HERC5, HERPUD1, HES1, HINT3, HJURP, HLA-DMA, HLA-DMB, HLA-DOA, HLA-DOB, HLA-DPA1, HLA-DPB1, HLA-DQA1, HLA-DQA2, HLA-DQB1, HLA-DRA, HMG20B, HMGA1, HMGA2, HMGB2, HMGB3, HMMR, HMOX1, HOMER2, HOXC13, HPCAL1, HR, HS3ST2, HSD17B2, HSD3B7, HSH2D, HSP90B1, HSPA8, HSPH1, HTR1D, HTR7, HYOU1, ICOSLG, ID1, ID2, ID3, ID4, IER3, IER5L, IFI16, IFI27, IFI44L, IFI6, IFIH1, IFIT1, IFIT2, IFIT3, IFITM10, IFNGR1, IFNL2, IGFBP3, IGFN1, IKBKE, IL13RA2, IL17C, IL18R1, IL1A, IL1B, IL1R1, IL1R2, IL24, IL33R, IL36G, IL4I1, IL6, INA, INCENP, INHBE, INSIG1, IQGAP3, IRAK2, IRF6, IRS1, ITGA5, ITGA6, ITGAV, ITGB1, ITGB6, ITGB7, ITGB8, ITM2B, ITPKC, ITPRIP, IVL, JADE2, JAG1, JAG2, JAK1, JAK2, JUNB, KCNB2, KCND3, KCNG1, KCNJ15, KCNJ2, KCNK1, KCNK5, KCTD1, KCTD12, KDM7A, KHNYN, KIAA0040, KIAA0513, KIAA1217, KIAA1549L, KIF11, KIF14, KIF18A, KIF18B, KIF20A, KIF20B, KIF23, KIF2C, KIF4A, KIFC1, KIFC3, KITLG, KLC2, KLC3, KLF10, KLF5, KLF7, KLHDC7B, KLK10, KLK7, KNL1, KNSTRN, KPLCE, KPNA2, KPNA7, KRT1, KRT10, KRT16, KRT17, KRT4, KRT5, KRT6A, KRT81, KYNU, LAMA3, LAMB3, LAMC2, LAMP3, LAP3, LBH, LCE1E, LCE3E, LCN2, LFNG, LGALS9, LHFPL2, LIF, LIFR, LIMA1, LIMK2, LIPA, LIPE, LIPG, LIPH, LMNB1, LMNB2, LMO7, LNPEP, LNX1, LPCAT4, LRAT, LRATD2, LRG1, LRIG3, LRP8, LRRC1, LRRC32, LRRC8A, LRRC8C, LRRC8D, LRRN2, LSS, LTBP3, LTBP4, LY6D, LY6E, LY6K, LYPD1, LYPD5, LYST, LZTS3, MACC1, MAD2L1, MAGEF1, MAML2, MANF, MAP2K1, MAP2K6, MAP3K14, MAP3K20, MAP3K8, MAP3K9, MAP4K4, MAP7D3, MARCKS, MAST4, MBNL2, MBOAT2, MCM10, MDK, MEFV, METRNL, MFNG, MGAT3, MICAL2, MICALL1, MID1, MIDEAS, MKI67, MMP1, MMP10, MMP13, MMP14, MMP28, MMP9, MMRN2, MN1, MOB3C, MPHOSPH6, MPRIP, MPZL2, MR1, MSANTD3, MSC, MTCL2, MTUS1, MX1, MX2, MXD4, MYADM, MYC, MYCBP2, MYEOV, MYL6, MYO10, MYO1E, MYOF, NAALADL2, NAT8, NAV2, NAV3, NBN, NCAPD3, NCAPG, NCAPG2, NCAPH, NCOA3, NCOA7, NDRG1, NEBL, NECTIN1, NECTIN2, NEDD4, NEDD9, NEK2, NEURL1B, NEURL3, NFASC, NFE2L1, NFE2L2, NFKBIA, NGFR, NHERF1, NID1, NID2, NINJ1, NKX3-1, NLRP3, NOD2, NOL4L, NOS1, NOS2, NOTCH3, NPAS2, NPC1, NQO1, NR1D2, NRG1, NRIP1, NRXN3, NSD2, NSMF, NT5C3A, NT5E, NUAK1, NUAK2, NUB1, NUF2, NUPR1, NUSAP1, NUTF2, OAS1, OAS2, OAS3, OCIAD2, OCLN, ODF2, OLFML2A, OPTN, OSBP2, OSBPL10, OTUD1, OXSR1, P2RX7, P2RY8, P3H2, PALM, PAOX, PAPLN, PARP14, PARP4, PBK, PBX1, PC, PCDH7, PCGF5, PDCD1LG2, PDE4D, PDIA5, PDP1, PDPN, PEAR1, PER1, PER2, PER3, PEX11B, PFKFB2, PFKFB3, PFKP, PGLYRP2, PHLDA2, PHLDB1, PI4K2B, PIF1, PIK3R1, PIK3R3, PIM1, PIMREG, PITPNC1, PITRM1, PKP1, PLA2G4A, PLA2G4E, PLAAT4, PLAU, PLAUR, PLCD1, PLCE1, PLCL1, PLCXD1, PLD1, PLEKHA4, PLEKHA7, PLEKHG5, PLEKHH3, PLEKHN1, PLK1, PLK4, PLPP3, PLPPR2, PLS3, PLSCR1, PLSCR4, PLXDC2, PLXNA2, PML, PNLIPRP3, PNP, PNPLA2, PNPT1, PNRC1, POF1B, POLQ, PORCN, PPARD, PPP1R14B, PPP1R15A, PPP1R9B, PRC1, PRDM1, PRDM8, PRDX5, PREX1, PRICKLE4, PRKD2, PRMT5, PRNP, PROC, PRODH, PRR11, PRR9, PRRG4, PRSS3, PRXL2A, PSMD2, PSRC1, PSTPIP2, PTER, PTGES, PTGS2, PTPN12, PTPRB, PTPRH, PTPRJ, PTPRS, PTTG1, PXK, PXYLP1, PYCARD, PYGL, RAB27B, RAB7A, RAB7B, RAC2, RACGAP1, RAD51, RALGPS2, RAP2B, RAPGEF2, RAPGEFL1, RARG, RASGRP3, RASSF10, RBM12, RCC2, RCSD1, RERE, RETREG1, RFX5, RGL3, RGMA, RGS7, RHCG, RHOF, RIGI, RIN2, RIPOR1, RIPOR2, RNASE7, RNF122, RNF144B, RNF145, RNF152, RNF19A, RNF19B, RNF213, RNF217, RNF223, RNF24, RNF26, RNF43, ROGDI, RPL23, RPL24, RPL7A, RSAD2, RTKN, RTN4, RTP4, RTTN, RUNX2, S100A10, S100A4, S100A8, S1PR3, SACK1A, SACK1D, SACK1F, SACS, SAMD11, SAMD4A, SAMD4B, SAMHD1, SAPCD2, SBSN, SCD, SCNN1D, SCPEP1, SDC1, SDC4, SEC14L1, SEC24D, SEC63, SEMA3A, SEMA3C, SEMA3D, SEMA7A, SERINC2, SERPINA3, SERPINB13, SERPINB2, SERPINB7, SERTAD1, SERTAD4, SESN3, SETBP1, SGMS2, SGO2, SH2D2A, SH3BGRL3, SH3KBP1, SH3PXD2A, SH3RF2, SH3TC1, SHCBP1, SIDT1, SIN3A, SKA1, SKIL, SLC1A3, SLC25A23, SLC25A28, SLC27A2, SLC27A3, SLC2A6, SLC30A1, SLC37A2, SLC38A2, SLC39A2, SLC39A8, SLC41A1, SLC43A2, SLC43A3, SLC47A2, SLC5A1, SLC60A1, SLC6A11, SLC6A14, SLC7A11, SLC7A5, SLC9A9, SLCO3A1, SLFN12, SLPI, SLURP2, SMAD6, SMC4, SMCHD1, SMIM29, SMOX, SMPD1, SMTN, SMURF1, SNAI2, SNN, SNX9, SOCS2, SOCS3, SOD2, SOX18, SOX7, SP110, SPAG5, SPATS2L, SPIB, SPINK5, SPOCD1, SPOCK1, SPON2, SPRR1A, SPRR1B, SPRR2A, SPRR2D, SPRY4, SPTLC3, SPTSSB, SRA1, SRD5A1, SSBP3, SSPN, SSR3, SSTR2, ST3GAL1, ST3GAL3, ST6GALNAC1, STARD4, STARD5, STAT1, STAT5A, STC1, STIL, STIP1, STMN1, STMN3, STOML1, STON2, SULF1, SULT2B1, SURF4, SUSD6, SVIL, SYNDIG1, SYNE2, SYNPO, SYNPO2L, SYT14, SYT7, SYTL1, SYTL2, TACC1, TACC2, TACC3, TACSTD2, TBC1D1, TBX3, TCIM, TCOF1, TCP11L2, TENT5A, TEX9, TFAP2A, TFCP2L1, TFEB, TFPI2, TFRC, TGFA, TGFBI, TGIF2, TGM1, THSD1, THSD4, TIAM1, TICAM1, TICRR, TIMP1, TIMP3, TINAGL1, TIPARP, TJP2, TLCD1, TLR2, TLR3, TMBIM1, TMC1, TMCC3, TMEFF1, TMEM131L, TMEM140, TMEM158, TMEM37, TMEM45B, TMEM87B, TMEM98, TMPRSS4, TMSB10, TMX1, TNC, TNFAIP1, TNFAIP2, TNFAIP6, TNFRSF11B, TNFSF10, TNFSF13B, TNFSF14, TNFSF15, TNFSF9, TNIK, TNS1, TNS3, TOMM34, TOP2A, TP53, TP53I11, TP53INP2, TP63, TPCN1, TPM4, TPPP, TPPP3, TPRA1, TPX2, TRA2A, TRAFD1, TRANK1, TRAPPC6A, TRIB2, TRIB3, TRIM16, TRIM2, TRIM22, TRIM26, TRIM29, TRIM31, TRIM38, TRIM40, TRIM47, TRIP13, TROAP, TRPA1, TSC22D2, TSC22D3, TSHZ2, TSKU, TSPAN13, TSPAN15, TSPYL2, TTC22, TTC9, TTK, TXNIP, TYMP, TYRO3, UBA7, UBE2C, UBE2S, UBR2, UCP2, UGCG, UGDH, UGT8, UHRF1, UNC13D, UNC5B, UNC93B1, UPP1, USP15, USP18, UTRN, VAT1, VAV3, VEGFA, VEZF1, VGLL3, VPS13C, VRK1, VSNL1, WASHC4, WDFY1, WDR62, WFDC2, WNT10A, WNT4, WNT7B, WNT9A, XAF1, XDH, XRN1, XYLT1, YOD1, ZBED2, ZBP1, ZBTB10, ZBTB7C, ZC3H12A, ZCCHC2, ZFP36, ZFYVE26, ZFYVE9, ZNF165, ZNF185, ZNF318, ZNF488, ZNF618, ZNF710, ZNF750, ZNFX1, ZPLD1
Column: 41598_2023_50257_MOESM3_ESM.xlsx-TI_vs_EFE-L-Unnamed_1
Caption: including 871 up-regulated genes and 393 down-regulated genes compared to NC (Fig. 6A and **Supplementary Materials-DEGs list**)  Supplementary Information 2

Genes (1238): A2ML1, AASS, ABAT, ABCA1, ABCA2, ABCA5, ABCC3, ABCG2, ABHD17C, ABLIM1, ABRACL, ABTB1, ACOT2, ACOT4, ACOXL, ACP3, ACTN2, ADAM19, ADAMTS1, ADAMTS14, ADAMTS2, ADAMTSL3, ADAMTSL4, ADGRA2, ADGRA3, ADGRE2, ADGRF1, ADGRF4, ADIPOR1, ADRB2, AEN, AGAP1, AGR2, AHNAK, AHNAK2, AHR, AIM2, AJAP1, AJUBA, AK8, AKAP12, AKR1B1, ALDH1A3, ALDH3B2, ALDOC, ALKBH8, ALOX15B, ALPG, AMER1, AMIGO2, AMOT, AMPD3, ANG, ANGPTL4, ANO2, ANTXR2, ANXA10, ANXA3, ANXA4, ANXA8, ANXA8L1, AP3B2, AP5S1, APCDD1, APOBEC3A, APOBEC3B, ARAP2, ARFGAP3, ARHGAP11A, ARHGAP19, ARHGAP26, ARHGEF39, ARID3B, ARID5B, ARL14, ARL4A, ARL4C, ARL6IP1, ARMC5, ARMCX2, ARNT2, ARPC1A, ARRDC3, ARRDC4, ARTN, ASB2, ASB9, ASMTL, ASPM, ATF5, ATP10B, ATP13A2, ATP2B4, ATP6V1C2, ATP8A2, ATXN7L1, ATXN7L2, AURKA, B4GALT4, BAG1, BAHCC1, BATF2, BBOX1, BCAT1, BCL11A, BCL2A1, BCL2L13, BCL2L14, BCLAF1, BCORL1, BEST1, BHLHE41, BICDL1, BIRC3, BIRC5, BLM, BLNK, BLZF1, BMAL1, BMP2, BNIP3L, BRD8, BRIP1, BRMS1, BTBD19, BUB1, BUB1B, C18orf54, C1orf21, C21orf91, C3AR1, C4B, C4orf46, CACNA1I, CACYBP, CADM1, CALB2, CALM2, CAMK1G, CAMK2N1, CAND2, CAPN14, CAPN3, CASP8, CAV1, CBR3, CCDC86, CCL17, CCL22, CCL3L3, CCL5, CCL8, CCN1, CCN2, CCNA1, CCNA2, CCNB1, CCNB2, CCNE1, CCNF, CCNG1, CCNG2, CD59, CD70, CD9, CD96, CDC20, CDC42BPG, CDC42EP3, CDC42SE1, CDCA3, CDCA8, CDH4, CDK1, CDK4, CDK5R1, CDKN3, CDYL2, CEACAM1, CEACAM5, CEACAM6, CEBPA, CEBPE, CENPA, CENPE, CENPF, CENPH, CENPK, CENPN, CENPQ, CEP55, CFAP20DC, CFAP57, CFB, CFL2, CH25H, CHAC1, CHAMP1, CHI3L2, CHST3, CHST6, CHTF18, CIART, CIP2A, CIRBP, CIT, CKAP2L, CKS2, CLCA2, CLCF1, CLCN5, CLDN4, CLDN8, CLEC7A, CLK3, CLMN, CLN6, CMPK2, CMTM4, CNP, CNTN1, COA7, COL17A1, COL4A6, COL5A3, COL8A2, COPZ2, COX7A2, COX7B, COX7C, COXFA4L3, CPAP, CPNE2, CRABP2, CREG2, CSAG3, CSF1, CSGALNACT1, CTSC, CTSL, CTSS, CWC25, CX3CL1, CXCL1, CXCL9, CXorf38, CYBRD1, CYP11A1, CYP1A1, CYP1B1, CYP26B1, CYP2E1, CYP4B1, CYP4F11, CYP4F3, CYSTM1, DACT1, DAPK1, DCBLD1, DCP2, DCUN1D3, DDIAS, DDX31, DDX49, DDX60L, DENND11, DENND2B, DENND2C, DEPDC1, DEPDC1B, DHCR24, DHRS2, DHRS9, DHTKD1, DHX37, DIDO1, DISP2, DIXDC1, DKK1, DLGAP5, DLK2, DLX2, DLX5, DOK3, DONSON, DOP1A, DPH2, DSC2, DSN1, DTX3L, DTX4, DUSP2, DUSP5, DUSP6, DUSP7, DXO, DYNLRB1, DYRK2, EARS2, ECE1, ECI2, ECM1, ECM2, EDN1, EDNRA, EFEMP1, EFEMP2, EFHD2, EFNA1, EFNB2, EGFL7, EGR1, EGR2, EGR3, EHD4, EIF4A2, ELFN2, ELK3, EMC1, EME1, EMP1, ENC1, ENKUR, ENO2, ENTPD2, ENTPD4, EPB41L1, EPB41L5, EPC1, EPC2, EPGN, EPHA2, EPHB3, EPHB6, EPS8, EPS8L1, EPSTI1, ERBB3, ERCC6L, ERMP1, ERO1A, ERO1B, ERRFI1, ESPL1, ETNK2, ETS2, ETV7, EXOC3L1, EXOC3L4, F2R, FA2H, FAM110C, FAM120C, FAM13B, FAM167A, FAM222A, FANCD2, FANCI, FAT2, FBLN1, FBXO39, FCGR1A, FDX2, FEM1A, FERMT1, FEZ1, FGFBP1, FILIP1L, FJX1, FKBP4, FLG, FLOT1, FLRT2, FLRT3, FN1, FNDC11, FOS, FOSL2, FOXN1, FOXQ1, FRK, FRMD4B, FTL, FUS, FUT3, FUT8, FZD10, GABRP, GALNT12, GALNT3, GALNT5, GAN, GARIN1A, GAS2L2, GAS2L3, GBP1, GBP2, GBP7, GCLM, GCNT3, GDA, GDAP1, GDF15, GDPD2, GGH, GJB4, GJC1, GLCCI1, GLI1, GMPR, GNB4, GNG4, GNL2, GOLPH3L, GPAT3, GPATCH2L, GPATCH4, GPER1, GPR153, GPR39, GPRC5A, GPSM2, GPX1, GRAMD2B, GRHL2, GRIN2A, GRIN3A, GRIP1, GRIP2, GRWD1, GSAP, GSDME, GTSE1, GZF1, GZMB, H1-3, H2AC11, H2AC6, H2AC7, H2BC11, H2BC18, H2BC21, H2BC4, H2BC6, H2BC7, H2BC8, H2BC9, H3C10, H3C4, H4C14, H4C8, HAP1, HAS2, HAS3, HAUS4, HBEGF, HBS1L, HCFC2, HEPHL1, HERC5, HERC6, HES1, HEXIM2, HID1, HJURP, HLA-DQA1, HMCN2, HMG20B, HMGA1, HMGB2, HMGB3, HMMR, HMOX1, HNRNPU, HOMER1, HOMER2, HOXA1, HR, HROB, HS3ST2, HSD17B2, HSDL2, HSH2D, HSP90B1, HSPA8, HSPB9, HSPH1, HTR1D, ICAM4, ID2, ID3, ID4, IER2, IER5L, IFI16, IFI27, IFI35, IFI44L, IFI6, IFIH1, IFIT1, IFIT2, IFIT3, IFNGR2, IFNL2, IFNL3, IGBP1, IGFBP3, IGFL4, IGFN1, IGSF11, IKBKE, IL16, IL17C, IL18R1, IL1A, IL1B, IL1R1, IL1R2, IL31RA, IL33, IL33R, IL4I1, INCENP, INHBA, INHBE, INSIG1, IPO4, IQANK1, IQGAP3, IRF6, IRF7, IRF9, IRS1, ISG15, ITGA1, ITGA5, ITGB1, ITGB3BP, ITGB7, ITIH6, ITM2C, ITPKC, ITPRIP, JAG1, JAG2, JUNB, KALRN, KCND3, KCNJ2, KCNK1, KCTD1, KCTD12, KCTD14, KCTD15, KDELR3, KHNYN, KIAA1217, KIAA1549L, KIF14, KIF15, KIF18A, KIF20A, KIF20B, KIF23, KIF2C, KIF3C, KIF4A, KIFC3, KLF10, KLF4, KLF6, KLHDC7B, KLK7, KNL1, KNSTRN, KPLCE, KPNA2, KPNA7, KRCC1, KRT1, KRT10, KRT16, KRT17, KRT23, KRT5, KRT80, KRT81, KYAT1, KYNU, L3HYPDH, L3MBTL2, LACTB, LAMC2, LAMP3, LAP3, LARP1, LCE1E, LCN2, LEMD1, LFNG, LGALS9, LHFPL2, LIMK2, LIPG, LIPH, LMNB1, LMO7, LNPEP, LOXL2, LPCAT4, LRAT, LRIG3, LRP8, LRRC20, LRRC32, LRRC8A, LRRFIP1, LRRN2, LSG1, LSM3, LTA4H, LTBP3, LTO1, LY6K, LYPD1, LZTS3, MAB21L4, MACC1, MAD2L1, MAFB, MAGEE1, MAGEF1, MAK16, MANF, MANSC1, MAOA, MAP2K1, MAP3K20, MAP3K8, MAP3K9, MAPKAP1, MARCHF4, MARCKSL1, MAST4, MAT2A, MAX, MBOAT2, MDFIC, MDGA1, MED22, MEGF6, MELK, MEP1B, METRNL, METTL1, MFNG, MGST3, MICALL1, MIDEAS, MLKL, MMP11, MMP13, MMP9, MMRN2, MN1, MND1, MOB3C, MOCS3, MORF4L1, MOV10, MPHOSPH6, MPRIP, MPST, MRTO4, MSANTD3, MSC, MT-ND6, MT2A, MTA2, MTSS1, MX1, MX2, MYBBP1A, MYC, MYCBP2, MYCL, MYD88, MYEOV, MYH10, MYRF, MYZAP, MZT1, NAALADL2, NAE1, NAPA, NAT8, NAV2, NAV3, NCAPG2, NCAPH, NCCRP1, NCDN, NCEH1, NCOA5, NCOA7, NDRG1, NDUFB4, NEBL, NEDD9, NEK2, NES, NEXN, NFASC, NFE2L1, NFE2L2, NGEF, NID1, NID2, NIPA1, NLGN2, NLRP10, NLRP3, NOCT, NOD2, NOL4L, NOP16, NOP2, NOP56, NOP58, NOS1, NPAS2, NPC1, NPC2, NPY4R2, NQO1, NRARP, NRG1, NSD2, NT5C3A, NUAK2, NUCLEOLIN, NUF2, NUP37, NUSAP1, NXF1, NXT1, OAS1, OAS2, OASL, OAT, OCLN, ODC1, OSBP2, OSBPL10, OSGEP, OSTC, P2RY6, P2RY8, PADI1, PALS1, PANX2, PAOX, PARD6B, PARPBP, PBK, PBX1, PC, PCCA, PCDH7, PCLO, PDE4D, PDIA5, PDP1, PDPN, PER2, PER3, PES1, PFDN5, PFKFB2, PFKFB3, PGK1, PGLYRP2, PGM2L1, PGPEP1, PHACTR4, PHF10, PHKB, PHLDA1, PHLDB1, PHYHD1, PIGG, PIGW, PIK3CB, PIK3R1, PIM1, PIMREG, PIR, PITPNC1, PKM, PKP1, PLA2G2F, PLA2G4A, PLA2G4E, PLAT, PLAU, PLAUR, PLCD1, PLCL1, PLEKHA4, PLEKHA7, PLEKHH2, PLIN2, PLIN3, PLK1, PLK4, PLPP3, PLSCR4, PML, PNO1, PNPT1, POLR1A, POLR1B, POLR1G, POLR3H, PORCN, PPARA, PPARD, PPARG, PPP1R3C, PPP2R2C, PPP2R5C, PPP4R4, PPRC1, PRC1, PRDM1, PRDM11, PRDX1, PRICKLE1, PRNP, PROC, PRODH, PRR11, PRR9, PRSS22, PRSS3, PSMB2, PSMD10, PSRC1, PTAFR, PTDSS1, PTER, PTGER4, PTGR1, PTGS1, PTGS2, PTHLH, PTP4A3, PTPRB, PTPRE, PTPRH, PTTG1, PUS1, PXK, PXYLP1, PYCR3, PYGL, RAC2, RACGAP1, RAD51, RALGPS2, RASGRP3, RASSF10, RBCK1, RBL2, RBM12, RBM3, RDH10, RETREG1, REXO4, RFC4, RFLNB, RGL3, RGMA, RGS7, RHCG, RHOB, RHOF, RIGI, RIMS3, RIOX2, RIPOR1, RIPOR2, RIPOR3, RMI2, RNASE4, RNF122, RNF144A, RNF144B, RNF152, RNF39, RNF43, ROGDI, RPA1, RPL14, RPL21, RPL23, RPL23A, RPL24, RPL29, RPL31, RPL34, RPL36AL, RPL38, RPL39, RPL7A, RPL9, RPS11, RPS13, RPS16, RPS24, RPS25, RPS27, RPS28, RPS29, RRP1, RRP12, RRP9, RRS1, RSAD2, RUFY4, RUMY3, RUMY4, RUNDC3A, RUNX1, S100A10, S100A3, S100P, S1PR3, SAA1, SAA2, SACK1A, SAMD11, SAMHD1, SBSN, SCGB1A1, SCN9A, SCNN1A, SCO2, SCPEP1, SDC4, SEC61G, SEMA3D, SEMA6B, SEMA7A, SERPINA3, SERPINB1, SERPINB13, SERPINB2, SERPINB3, SERPINB7, SERTAD1, SERTAD2, SERTAD4, SESN2, SESTD1, SETD1B, SF1, SFPQ, SGO1, SGO2, SH3KBP1, SH3RF2, SH3TC1, SHCBP1, SHFL, SIDT1, SIPA1, SKAP2, SLC12A6, SLC15A3, SLC1A3, SLC25A23, SLC26A9, SLC27A1, SLC2A8, SLC30A1, SLC35F3, SLC35F6, SLC37A2, SLC38A2, SLC39A8, SLC41A1, SLC43A2, SLC5A1, SLC5A3, SLC6A14, SLC6A9, SLFN5, SLPI, SMAD6, SMARCA1, SMCHD1, SMIM29, SMPD1, SMTNL1, SNAI2, SNRPD2, SOCS2, SOCS3, SOWAHB, SOWAHC, SOX12, SOX18, SOX7, SOX9, SP110, SP140L, SPAG5, SPC24, SPC25, SPIB, SPINK5, SPOCD1, SPOCK1, SPRR1A, SPRR1B, SPRR2D, SPTBN5, SPTSSB, SRM, SRSF3, SRSF6, SRSF7, SRSF8, SSR3, ST3GAL3, ST6GAL1, ST6GALNAC1, STARD5, STAT5A, STC1, STC2, STEAP4, STK36, STK39, STK40, STMN1, STOML1, STON2, STXBP1, SULF1, SULT2B1, SURF2, SURF6, SVIL, SYBU, SYNDIG1, SYT14, SYTL1, TAB3, TACC2, TACC3, TACSTD2, TAGLN, TAPBPL, TBC1D16, TBC1D9, TCEAL9, TCIM, TCTA, TEC, TENT5A, TFAP2A, TFCP2L1, TFEB, TFPI2, TFRC, TGFA, TGFB3, TGFBI, TGIF1, TGM1, THBS1, THRA, THSD1, THTPA, TIAM1, TICRR, TIMP1, TIMP2, TIMP3, TINCR, TIPARP, TIPE1, TJP2, TLCD1, TMBIM1, TMC1, TMCC3, TMCO4, TMEFF1, TMEM131L, TMEM140, TMEM158, TMEM198, TMEM268, TMEM45B, TMEM79, TNC, TNFAIP1, TNFAIP2, TNFAIP8, TNFRSF10A, TNFRSF11B, TNFRSF1B, TNFRSF21, TNFSF10, TNFSF13B, TNFSF14, TNFSF15, TNFSF18, TNK1, TNS1, TNS3, TNS4, TP53, TP53INP2, TP63, TPCN1, TPM4, TPPP, TPPP3, TPRA1, TPST2, TPX2, TRA2A, TRABD2B, TRANK1, TRIB1, TRIB3, TRIM14, TRIM21, TRIM22, TRIM25, TRIM26, TRIM29, TRIM31, TRIM35, TRIM38, TRIM40, TRIM5, TRIP13, TRMT61A, TROAP, TRPV6, TSC22D3, TSHZ2, TSKU, TSPAN18, TTC9, TTK, TTLL11, TUBA1B, TUBA1C, TUBA4A, TUBB3, TUBB4B, TWNK, TXN, TXNIP, TXNL4B, TYRO3, UBA52, UBB, UBE2C, UBE2T, UBIAD1, UBTF, UGCG, UGDH, UGT1A6, UGT8, UNC119B, UNC93B1, UPK3B, UQCRH, URB1, URB2, USP18, USP36, UTP15, UTP20, VAT1, VAV2, VAV3, VEGFA, VGLL3, VRK1, WBP2, WDR43, WDR74, WIPI1, WNT10A, WNT4, WNT5B, WNT7B, WNT9A, XAF1, XDH, YBX2, YOD1, YPEL3, ZBED2, ZBED3, ZBTB24, ZBTB7C, ZCCHC2, ZCCHC8, ZDHHC14, ZFC3H1, ZMIZ2, ZNF165, ZNF185, ZNF202, ZNF263, ZNF283, ZNF296, ZNF319, ZNF362, ZNF37A, ZNF512B, ZNF594, ZNF618, ZNF777, ZNFX1, ZPLD1, ZSCAN31
Column: 41598_2023_50257_MOESM3_ESM.xlsx-TI_vs_EFE-H-Unnamed_1
Caption: including 871 up-regulated genes and 393 down-regulated genes compared to NC (Fig. 6A and **Supplementary Materials-DEGs list**)  Supplementary Information 2

Paper: PMC10764943 (part 1 of 2)
